Paper: PMC11764958
Source: Rummagene, which extracts columns of genes from supplementary tables. Genes are given as human symbols even where the study used another organism, and not in the table's order.

Column: genes-16-00032.nxml-Table_1-Gene
Genes (28): NMNAT1, PRPH2, EYS, GNAT1, KIF11, RPE65, PROM1, RP2, BBS1, ABCA4, BBS4, FZD4, IMPDH1, CRB1, DYNC2H1, RAX2, RS1, RDH5, GUCY2D, NR2E3, RPGR, BEST1, CNGB1, MYO7A, USH2A, RHO, BBS10, PRPF31
